Paper: PMC5234522
Gene lists read by software from the paper's tables and supplementary files (Rummagene). Names were converted to human gene symbols, whatever the organism studied; row order is not kept.

Column: tnsci-2016-0021.nxml--Gene_name
Caption: to controls, and only one gene was differentially expressed in the right schizophrenic MOFC (**Table 4**)  Differences in gene expression in the MOFC (area 11/12) between schizophrenia (SZ) and control (NC) brainsSZ vs NC: MOFC (area 11/12) left side onlyGDI2*CBX3SNX3SART1STARD7SLC25A3ANAPC5HNRNPCC1DXGY2unconfirmedEVI2ANPM1SZ vs NC: mOFC (area 11/12) right side onlyCANX
Genes (11): ANAPC5 C1D CANX CBX3 EVI2A HNRNPC NPM1 SART1 SLC25A3 SNX3 STARD7
